Paper: PMC8135009
Source: Rummagene, which extracts columns of genes from supplementary tables. Genes are given as human symbols even where the study used another organism, and not in the table's order.

Column: ACEL-20-e13326-s001.xlsx-Table_S2_RNA_fragments_AD_AMC-3_gene
Caption: DNA loci sequenced (Supplementary Table S1), whereas RNA sequencing data (listed in Supplementary Table **S3**)  Table S1  Click here for additional data file
Genes (28): ZC3H13, GRM4, CERKL, PNISR, APP, WDR74, PITPNM3, HNRNPU, CLU, CST3, CRYAB, HNRNPA2B1, LIN7B, NUCLEOLIN, KPNA4, CACNA1A, CHD6, CA11, RPS29, SLC22A17, HSP90AA1, GFAP, MORN1, LYPD6B, CILK1, KIF1A, ACTB, HSPA8

Column: ACEL-20-e13326-s001.xlsx-Table_S3_RNA_frags_E3_E4-3_gene
Caption: DNA loci sequenced (Supplementary Table S1), whereas RNA sequencing data (listed in Supplementary Table **S3**)  Table S1  Click here for additional data file
Genes (44): TRIM69, PKM, RPL8, SLCO5A1, FTH1, RPS29, NUCLEOLIN, MRNIP, HSP90AA1, YWHAG, NQO1, EEF2, ANXA2, PFN1, HSPD1, TUBA1B, RPS2, H2BC21, TRABD2A, EEF1A1, SLC1A2, DCUN1D4, NOL12, ENO1, ACTB, FLNA, CILK1, CLDN19, SLC35B2, SPARC, TKT, PDE6D, IGFBP5, COL6A3, CFL1, ACTG1, H2AZ2, FGF18, CHST11, IGFBP3, RACK1, ST8SIA6, SYN3, HSPA8

Column: ACEL-20-e13326-s001.xlsx-Table_S4_G-quadruplexes-Gene_Name_or_Locus_Center
Caption: DNA loci sequenced (Supplementary Table S1), whereas RNA sequencing data (listed in Supplementary Table **S3**)  Table S1  Click here for additional data file
Genes (31): CACNA1A, APP, NUCLEOLIN, ATP2A2, HSP90AA1, GRM4, ACTB, ZC3H13, WDR74, SKI, CRYAB, CLU, KIF5C, HNRNPU, PITPNM3, KPNA4, CHD6, RPS29, APOE, CST3, KIF1A, HNRNPA2B1, GFAP, CA11, CERKL, PNISR, H4C5, PABPN1, HSPA8, SNRNP70, TRIM44
